Paper: PMC4315302
Source: Rummagene, which extracts columns of genes from supplementary tables. Genes are given as human symbols even where the study used another organism, and not in the table's order.

Column: supp_gr.182899.114_Supplemental_TableS3.xlsx-HGMD_knownBP-Unnamed_3
Caption: Supplemental Material
Genes (17): ASPM, BBS1, COL4A5, D2HGDH, DMD, ERCC3, ERCC6, FANCA, HMBS, L1CAM, PKD1, PMM2, POMT2, RB1, SLC2A1, UROS, VWF

Column: supp_gr.182899.114_Supplemental_TableS3.xlsx-HGMD_motif-Gene
Caption: Supplemental Material
Genes (52): ACTB, ADAR, AR, ASPM, ATP2A2, BBS1, BRCA2, CBS, CHD7, COL1A1, COL4A5, COL7A1, CPT1B, CSTB, CUL3, D2HGDH, DMD, ENG, ERCC3, ERCC6, ESCO2, FANCA, FANCG, HMBS, HNF4A, KLF6, L1CAM, LMNA, MAN2B1, MBD1, MEN1, MLH1, MSH2, MSH6, MTHFR, MYBPC3, NEIL2, NSUN2, OAT, PKD1, PMM2, POLG, POMT2, PTCH1, RB1, SLC2A1, SPR, TCIRG1, TNFRSF1A, TP53, UROS, VWF

Column: supp_gr.182899.114_Supplemental_TableS3.xlsx-HGMD_predictedMotifs-Gene
Caption: Supplemental Material
Genes (284): ABCA1, ABCA3, ABCA4, ABCB11, ABCC8, ABCD1, ACADM, ACADVL, ACAT1, ACVRL1, ADA, AIRE, ANK1, ANKH, APC, AR, ARSA, ASS1, ATM, ATP2A2, ATP2C1, ATP7A, ATP8B1, ATRX, AUH, BANK1, BBS2, BBS7, BCHE, BCOR, BLM, BMPR1A, BMPR2, BRCA1, BRCA2, BSCL2, BTK, C3, CACNA1F, CAPN3, CBS, CCDC39, CD40LG, CDH3, CDKN2A, CEP290, CFTR, CHD7, CHM, CLDN16, CLN3, CNTNAP2, COG7, COL11A1, COL1A1, COL2A1, COL3A1, COL4A3, COL4A5, COL5A1, COL5A2, COL7A1, COL9A3, CP, CPS1, CTRC, CUL3, CYB5R3, CYBB, CYP19A1, CYP21A2, CYP24A1, CYP27A1, CYP2B6, CYP2C9, DARS2, DBT, DCLRE1C, DES, DMD, DMP1, DSC2, DSCAM, DSG1, DSP, DYSF, EDA, EIF2B5, EMX2, ENG, EPCAM, EPHA2, ERCC2, ERCC6, ETFDH, EXOSC3, EXT1, EXT2, F11, F13B, F2, F2R, F8, F9, FANCD2, FBN1, FECH, FGD4, FH, FIG4, G6PD, GAA, GALNS, GALT, GATA6, GCH1, GFM1, GNAS, GNE, GRN, GRXCR1, HADH, HBB, HIBCH, HMBS, HNF1A, HPRT1, HR, IDS, IL7R, IL9, IRAK4, IRF6, ITGB4, ITPA, IVD, JAG1, JAK3, KCNH2, KEL, L1CAM, L2HGDH, LAMB3, LAMC2, LBR, LCAT, LDLR, LMNA, MANBA, MBTPS2, MCFD2, MLH1, MMP20, MSH2, MSH6, MSR1, MTM1, MTTP, MUTYH, MYBPC3, MYO7A, NDUFS2, NEIL2, NF1, NF2, NIPBL, NLRP3, NNT, NOD2, NPC1, NPHP4, NPHS2, NR5A1, NSD1, NTRK1, NUBPL, OAS1, OCRL, OFD1, OPA1, OTC, OTOF, PAH, PAX6, PCCB, PDE6C, PDHA1, PEX6, PHEX, PHF6, PHKA2, PKD2, PKHD1, PKLR, PKP1, PLIN1, PLOD1, PMS2, POMT2, PORCN, POU1F1, PPOX, PRKCSH, PROC, PROS1, PTCH1, PTEN, PTH1R, PYGM, RASA1, RASGRP2, RB1, REEP1, RET, RHCE, RHD, RPGR, RPS6KA3, RYR1, SCARB2, SCN1A, SCN5A, SCNN1B, SDHB, SDHD, SELENON, SERPINA7, SERPING1, SFTPB, SGCA, SHOX, SKIC3, SLC12A3, SLC16A2, SLC25A13, SLC25A38, SLC26A3, SLC26A4, SLC26A5, SLC39A4, SLC3A1, SLC5A1, SLC5A2, SLC7A9, SOD1, SPAST, SPG11, SPINK5, STAR, STK11, STXBP2, SURF1, TAT, TCIRG1, TCOF1, TGFBR2, TGM1, TH, TMEM67, TNFRSF1A, TP53, TPP1, TRAPPC2, TRPM1, TRPM6, TSC2, TSPAN12, TYR, UBR1, UNC13D, UPB1, USB1, USH1C, USH2A, VPS13B, VPS33B, WAS, WNK4, WRN, WT1, XK, XPA, ZAP70, ZFYVE26
